Source: Rummagene, which extracts columns of genes from supplementary tables. Genes are given as human symbols even where the study used another organism, and not in the table's order.

Genes (178): NLRP2, ASL, CKLF, DTX4, SLC25A15, HCN3, RPS6KB2, UCHL5, E2F2, FOXQ1, PDE7A, DECR1, HSPA5, C2CD4C, ENTPD4, PTPRJ, GSS, TMEM9B, PSMG3, SLC4A4, MRPL15, SMC2, NT5DC1, GALNT7, LYPLA2, IMPA2, SLC26A6, FUT4, ZC3H7B, ARMC7, PWP2, DPM2, ESRRA, MAP3K10, SYTL1, MTMR14, BAK1, DHFR, SLC35C1, EPHA10, CTNNBL1, FRAT2, TOR2A, LRRC8E, BDH1, CGN, WDR18, GINS3, HPGD, GPR160, C6orf47, CCDC120, FANCI, RHOT2, TMEM161B, SAMD10, PDIA3, MPDU1, PSMD7, VPS33A, CYB5R4, PLCB3, UBE2J1, RBCK1, DPP9, SLC45A3, HMGCR, SORD, NHERF4, ESPL1, SEL1L, KHK, QSOX2, NHSL3, SH3BP5L, AIFM1, TMED9, GLB1L2, KLF3, PDCD6, PNPT1, SIRT5, TTC38, SCLY, CAPN10, KHNYN, PI4K2B, QRSL1, ELOVL6, CIAO2A, WDR62, TRABD, TBC1D7, KIF18B, CORO2A, DIP2A, NEMP2, RAX, SUMF2, UBN1, DUS1L, KNOP1, ANP32A, TOMM40, ESCO2, ABRACL, SMARCD2, PSAPL1, OTUB2, BMP2, GPR39, KNSTRN, ZZEF1, ECE2, SPTBN4, EDEM1, PPP1CA, NCLN, HMBS, CMTM4, IER3IP1, AREL1, CCNC, SGPL1, RRM2, ACTMAP, PCSK7, ARHGEF39, MGST1, LYPD6, ULK3, VDAC1, HPRT1, NIPA1, INF2, KLF16, NEDD4L, VPS4B, DPH2, SMAD6, NCOA7, HDDC3, DSG2, ABHD2, SNX4, ERBB3, UQCR10, PSMB8, ERMP1, GFUS, LMNB1, BCAN, SCP2, PIGO, PDXDC1, SFXN2, F12, CASP6, CPT2, ACP3, TMPRSS4, GPRC5C, NDRG3, PRELID2, VPS37B, TMEM37, NLK, RACGAP1, RABL6, TRIM14, SS18, BIK, RBM14, GCNT1, SECISBP2, NBEAL2, CLN6, FEN1
Column: 41419_2021_3727_MOESM3_ESM.xlsx-Supplementary_Table_S4-miR-125-miR-125b-Targets
Caption: miR-125b whose expression was inversely correlated with miR-125b expression (Fig. 4G and Supplementary Table **S4**)  Supplementary Table S4

Paper: PMC8096848
